Gene lists read by software from the paper's tables and supplementary files (Rummagene). Names were converted to human gene symbols, whatever the organism studied; row order is not kept.

Genes (7): C7, C5, C9, C4A, C2, C6, C3
Column: fpls-13-1082461.nxml--Hap

Paper: PMC9859674
